Gene lists read by software from the paper's tables and supplementary files (Rummagene). Names were converted to human gene symbols, whatever the organism studied; row order is not kept.

Genes (38): ADIPOQ ADIPOR1 ADIPOR2 C1QA C1QB C1QBP C1QC C1QTNF1 C1QTNF2 C1QTNF3 C1QTNF7 C1QTNF9 C1R C1RL C1S C2 C3 C3AR1 C5 C5AR1 C6 C7 CALR CD46 CD59 CFB CFD CFH CFHR2 CFI CFP CLU CR1 FCN1 FCN2 FCN3 PTX3 SERPING1
Column: Table_3.DOCX-0-Unnamed_0
Caption: Click here for additional data file

Genes (38): ADIPOQ ADIPOR1 ADIPOR2 C1QA C1QB C1QBP C1QC C1QTNF1 C1QTNF2 C1QTNF3 C1QTNF7 C1QTNF9 C1R C1RL C1S C2 C3 C3AR1 C5 C5AR1 C6 C7 CALR CD46 CFB CFD CFH CFHR2 CFI CFP CLU CR1 FCN1 FCN2 FCN3 PTX3 SELL SERPING1
Column: Table_2.DOCX-0-The_complement_gene_expression_profile_in_subcutaneous_adipose_tissue_in_monozygotic_BMI-_discordant_twin_pairs
Caption: Click here for additional data file

Paper: PMC5432622
